Paper: PMC11950054
Source: Rummagene, which extracts columns of genes from supplementary tables. Genes are given as human symbols even where the study used another organism, and not in the table's order.

Column: 428_2024_Article_3896.nxml-Table_2-Unnamed_0
Genes (6): CDH17 CLDN18 MUC2 MUC5AC MUC6 SATB2
